Paper: PMC5599560 (part 1 of 2)
Gene lists read by software from the paper's tables and supplementary files (Rummagene). Names were converted to human gene symbols, whatever the organism studied; row order is not kept.

Column: 41598_2017_11304_MOESM4_ESM.xls-3dpi-Unnamed_10
Caption: Dataset 3
Genes (1085): A4GALT, ABCC6, ABCC9, ABCG1, ABHD3, ABTB2, ACER2, ACKR4, ACKR5, ACMSD, ACOD1, ACOT11, ACSS3, ACTN2, ACVR2B, ADAM12, ADAM23, ADAM8, ADAMTS13, ADAMTS15, ADAMTS19, ADAMTS3, ADAMTS5, ADAMTSL3, ADAMTSL5, ADAR, ADARB2, ADCY8, ADGRA2, ADGRB2, ADGRB3, ADGRD1, ADGRG3, ADGRG6, ADORA3, ADPRHL1, ADRA2A, ADTRP, AFAP1L1, AFF3, AGAP3, AGBL2, AGMAT, AGR2, AGR3, AGTR2, AHI1, AJM1, AK7, AK9, AKAP6, AKAP7, AKR1D1, ALDH1A3, ALDOB, ALPK2, AMDHD1, AMH, AMIGO2, AMY1A, AMZ1, ANGPT1, ANGPT4, ANGPTL1, ANKDD1B, ANKEF1, ANKFN1, ANKRD1, ANKRD33B, ANKRD9, ANKS1B, ANO3, ANO4, ANO6, ANXA1, AOAH, AOX1, AP1S3, APAF1, APOBEC2, APOLD1, AQP3, AR, ARHGAP20, ARHGAP22, ARHGAP23, ARHGAP32, ARHGAP40, ARHGAP8, ARHGEF33, ARID5A, ARL2BP, ARR3, ARRDC1, ARSI, ASIC5, ASS1, ATCAY, ATF3, ATP10A, ATP6V1C2, ATP6V1G3, ATP7A, ATP8A1, ATRNL1, AXIN2, B2M, B3GNT3, B3GNT5, B3GNT7, B4GALNT4, BAAT, BAMBI, BATF3, BBOF1, BCAP29, BCAR3, BCAS1, BCL2A1, BCL2L14, BCL9, BCO1, BDKRB1, BEND4, BEST1, BEST3, BIRC2, BMP5, BOC, BSN, BTF3, BTN1A1, C10orf71, C11orf24, C16orf96, C17orf58, C1QTNF2, C1QTNF7, C1S, C1orf116, C1orf21, C20orf96, C21orf58, C22orf23, C3orf52, C6, CA12, CA4, CA6, CA8, CACNA1E, CADM2, CADM3, CALCOCO2, CALHM6, CALR3, CAMK1G, CAMKK2, CAPN14, CAPSL, CARMIL1, CASKIN1, CASR, CATIP, CAVIN4, CCDC178, CCDC180, CCDC30, CCDC39, CCDC92, CCL1, CCL19, CCL4, CCN1, CCNO, CCR2, CCR8, CD14, CD274, CD34, CD36, CD4, CD44, CD72, CD80, CD83, CD86, CDADC1, CDH3, CDH7, CDK20, CDKN1A, CDKN2B, CDO1, CEBPB, CELF3, CELSR1, CEP15, CEP19, CERS1, CERS6, CETP, CFAP100, CFAP144, CFAP161, CFAP44, CFAP52, CFAP65, CFAP69, CFI, CFTR, CHGA, CHRM4, CHRNB2, CHRNG, CHST15, CHST9, CIB3, CIMIP5, CKB, CLCN7, CLDN1, CLDN11, CLEC17A, CLIC5, CLRN3, CLYBL, CMPK2, CMTM8, CMTR1, CNGA2, CNGA3, CNMD, CNNM1, CNP, CNR1, CNTN3, CNTNAP5, COBL, COL20A1, COL22A1, COL4A5, COL4A6, COL7A1, COL9A3, COLEC11, COLQ, COQ10B, COXFA4L3, CPA6, CPAMD8, CPEB3, CPED1, CPNE7, CPXM2, CRACD, CREM, CRIM1, CRLF2, CRTAC1, CRTAM, CSF1, CSF3R, CSTA, CTLA4, CTNNA2, CTRC, CTSO, CXCL12, CXCR4, CXXC5, CYP26A1, CYP2D6, CYTL1, DACH1, DACT1, DACT2, DALRD3, DAW1, DCSTAMP, DDO, DDX4, DENND2A, DENND2B, DENND2D, DHRS7C, DHX58, DIO1, DIPK2B, DLEC1, DMBT1, DNAAF11, DNAH5, DNAI1, DNAJA1, DNAJC13, DNMT3B, DOK7, DOP1B, DPF3, DPP4, DPP6, DRAM1, DRAXIN, DRC12, DRC3, DSCAML1, DTHD1, DTNA, DTX3L, DUSP1, DUSP15, DUSP26, DUSP5, DYDC1, DYRK3, DYTN, EBF3, ECM2, EDC4, EDN1, EDN2, EDNRB, EGFLAM, EGR1, EGR4, EHHADH, EIF2AK2, ELF3, ELMO3, ELMOD1, ELOVL7, EML6, ENO2, ENPEP, ENPP3, EPB41L3, EPCAM, EPHA3, EPHB3, EPHX4, EPSTI1, ERBB2, ERICH6, ERMN, ERMP1, ETNK2, ETV6, ETV7, EXOC3L4, EYA1, EYA2, F10, F13A1, F3, F5, F7, FABP3, FABP4, FAM110B, FAM110D, FAM149A, FAM3D, FAM47E-STBD1, FAM81A, FANCA, FAT2, FBLN7, FBN3, FBP2, FBXL8, FBXO15, FCGBP, FGA, FGFBP1, FHAD1, FHIP2B, FIGN, FLRT2, FLRT3, FLT3, FMN1, FN3K, FNDC7, FOLH1, FOLR1, FOS, FOSL2, FOXI3, FOXL2, FREM2, FRMD1, FRMD3, FRMPD4, FRZB, FZD2, FZD6, FZD7, GABRP, GADL1, GAK, GAL, GALNT18, GALNT9, GAS6, GASK1B, GATA5, GBE1, GCH1, GCNT4, GDA, GDNF, GDPD5, GFAP, GFRA2, GGA2, GGT7, GHR, GIMAP6, GIMAP8, GIP, GJA3, GJB6, GLI2, GLIPR1, GLOD5, GLT8D2, GLTP, GNAT3, GNAZ, GP9, GPC5, GPC6, GPLD1, GPM6B, GPR132, GPR156, GPR161, GPR171, GPR183, GPR19, GPR37, GPR63, GPR68, GPRC5B, GPRC5C, GPT2, GPX3, GRB14, GREB1L, GRIA3, GRID1, GRIN3B, GRM7, GSDMA, GSG1L2, GSTA3, GTSF1, GUCY1A1, GYPC, GZMA, GZMM, HAL, HBE1, HECW1, HELB, HELZ2, HENMT1, HHIPL2, HIVEP3, HKDC1, HMGCLL1, HNF1A, HNRNPK, HOATZ, HOXA3, HOXA4, HOXB2, HOXB5, HPD, HPSE2, HRH2, HSP90AA1, HSPA4, HSPH1, HTR1D, HTR2C, HYAL3, HYDIN, IFI27L2, IFI35, IFIH1, IFITM3, IFITM5, IFNG, IGF1, IGF2, IGSF21, IGSF9B, IKBKE, IL12B, IL12RB1, IL13RA2, IL17REL, IL18, IL18R1, IL2, IL20RA, IL21R, IL22, IL22RA2, IL2RA, IL2RB, IL4I1, IL6, IL7R, IMPG2, INKA2, IQCH, IRF1, IRF2BPL, ISM1, ITGA2, ITGA2B, ITGA9, ITK, ITM2C, IYD, JHY, JPH2, KATNAL1, KAZN, KCNAB1, KCNC1, KCNE3, KCNIP1, KCNJ11, KCNJ2, KCNJ5, KCNK15, KCNK17, KCNMB4, KCNN3, KCNQ1, KCTD7, KCTD8, KDR, KHDRBS2, KIF21A, KIRREL3, KIT, KITLG, KLHDC7A, KLHL32, KLHL4, KNDC1, KPNA7, KREMEN1, KRT222, KRT8, KYNU, LAG3, LAMA2, LAMP5, LARP6, LCA5L, LCK, LDB2, LECT2, LGALS3, LGI1, LGR6, LHFPL5, LHX1, LIPA, LIPG, LIPI, LMOD3, LNP1, LPAR5, LRFN3, LRG1, LRIG3, LRRC15, LRRC32, LRRC3C, LRRIQ1, LRRN4, LRRTM2, LRRTM4, LY6E, LY96, LYG2, MACIR, MADCAM1, MAGI2, MAMDC2, MAP2, MAP3K15, MAP3K19, MAP3K8, MAP7, MAPK11, MAPK8IP1, MARVELD2, MASP1, MAT1A, MATN2, MB21D2, MBNL2, MCOLN2, ME1, MECR, MEGF6, METRN, MEX3A, MFAP5, MFSD2A, MGAT5B, MGST2, MICALL2, MID2, MINDY3, MINDY4, MITD1, MLNR, MMEL1, MMP13, MMP17, MMP9, MOGAT1, MOV10, MPEG1, MPP2, MSI1, MST1, MSTN, MTG2, MTHFD2, MTHFD2L, MUC16, MUC5B, MXD1, MXI1, MXRA8, MYD88, MYH7, MYL1, MYL3, MYO16, MYOM1, MYOZ1, MYOZ2, MYRF, MYRIP, NAALAD2, NAMPT, NARS2, NBN, NCF1, NCKAP5, NDNF, NDST3, NECAB2, NEFH, NEGR1, NEK3, NET1, NEU2, NEURL1, NKAIN3, NLRC5, NMI, NMU, NOX3, NR0B1, NR2F2, NR2F6, NR4A2, NR4A3, NR5A1, NRG2, NRXN3, NT5C1A, NT5C3B, NT5DC2, NTN3, NXNL2, ODAD2, ODAD4, OGFR, OLFML1, OPCML, ORC1, OSMR, OSR2, OSTM1, OVCH2, P2RX7, P2RY11, PACRG, PAH, PAK3, PAMR1, PANX1, PANX2, PAPPA, PAQR8, PARP12, PARP9, PARVG, PATL2, PAX2, PCBP4, PCDH1, PCDH17, PCDH7, PCDH9, PCGF2, PCK2, PCP4, PDE4B, PDE4D, PDE5A, PDE6H, PDE8B, PDGFC, PDGFRA, PDZK1, PENK, PERM1, PFKFB3, PGAP1, PGGT1B, PGRMC1, PHF11, PHLDA2, PHLDB2, PIGA, PIGR, PIK3C2G, PIM1, PIM3, PKDCC, PKIB, PLA2G4A, PLA2G5, PLA2G6, PLCD4, PLCXD1, PLEKHH1, PLEKHM3, PLEKHS1, POU4F3, PPARGC1A, PPDPFL, PPM1H, PPM1J, PPP1R14C, PPP1R36, PPP1R3C, PRF1, PRKAR2B, PRKCH, PRKG2, PROCR, PROZ, PRR5, PRRG3, PRRX2, PRSS35, PRUNE2, PSTPIP1, PSTPIP2, PTBP3, PTCH2, PTGER3, PTGFR, PTPN20, PTPRZ1, PXDN, PXK, PYROXD2, QRFPR, RAB17, RAB19, RAB20, RAB39A, RAB3B, RAB7B, RAB9B, RAG2, RASD1, RASGEF1A, RASGEF1C, RASGRF2, RASL10B, RASL12, RASSF8, RASSF9, RBM43, RBM44, RBP3, RBP7, RCAN2, RCAN3, REDIC1, RELN, RERG, RFLNA, RFLNB, RGMA, RGN, RGS1, RGS2, RGS22, RGS5, RGS8, RHOU, RICTOR, RILPL1, RIMS1, RIPK1, RIPK4, RNF128, RNF144B, RNF19B, RNF208, RNF213, RNF24, ROR2, RP9, RPS6KA2, RRH, RSAD2, RSPH1, RSPH4A, RTN4R, RUNX1, RUNX3, SACK1C, SAMHD1, SAMSN1, SARAF, SAXO2, SBK2, SBSPON, SCARA3, SCD, SCNN1D, SDC4, SDHD, SEC61B, SEMA4G, SEMA6B, SEMA6D, SEMA7A, SERINC4, SERPINB1, SERPINB2, SERPING1, SGIP1, SH2D1A, SH3GL2, SH3TC1, SHROOM2, SIGLEC1, SIK1, SLAIN1, SLBP, SLC13A5, SLC16A6, SLC16A7, SLC1A1, SLC1A4, SLC1A6, SLC25A25, SLC25A43, SLC27A6, SLC2A6, SLC39A12, SLC40A1, SLC41A1, SLC41A2, SLC44A2, SLC46A2, SLC4A10, SLC60A1, SLC6A11, SLC6A14, SLC6A17, SLC7A10, SLC7A11, SLC7A2, SLC7A9, SLC8A1, SLCO1C1, SLCO5A1, SLITRK3, SLITRK5, SMARCD3, SMCHD1, SMIM5, SMOX, SNAI2, SNCA, SNTN, SNX10, SNX24, SOCS1, SOCS3, SORCS1, SPHK1, SPHKAP, SPI1, SPINK2, SPINK7, SPIRE2, SPTBN2, SRGAP1, SRMS, SRPK3, SRPX2, ST18, ST6GALNAC2, ST6GALNAC5, STAB2, STAP1, STAT1, STAT2, STAT4, STC2, STEAP2, STEAP3, STEAP4, STIL, STING1, STK17A, STOML1, STRA6, STRIP2, STX11, SULF2, SULT4A1, SULT6B1, SUSD1, SUSD2, SV2B, SVOPL, SYBU, SYPL1, SYT1, SYT12, SYT14, SYT2, SYT4, SYT6, TACSTD2, TAF1A, TAF4B, TAFA4, TAP1, TAP2, TAPBP, TASL, TCF21, TCF4, TCIRG1, TDRD1, TDRD5, TECRL, TENM2, TESC, TEX47, TFCP2L1, TFEC, TGFA, TGFBR3, TGIF2, THBS4, THEMIS2, THRA, THSD7B, TIFA, TLL1, TLR3, TLR5, TM4SF19, TMEM117, TMEM121, TMEM123, TMEM132E, TMEM163, TMEM171, TMEM178B, TMEM243, TMEM52, TMEM61, TMEM63B, TMPRSS2, TMPRSS6, TNFRSF18, TNFRSF4, TNFRSF8, TNFSF8, TNIP3, TNN, TNR, TNS4, TOB2, TOX2, TOX3, TP53INP1, TPD52L1, TRAF1, TRAF3, TRAFD1, TRANK1, TRAT1, TRH, TRIL, TRIM25, TRIM63, TRMT9B, TRPC3, TRPM3, TRPM6, TRPV3, TSHZ3, TSPAN1, TTBK2, TTC29, TTC31, TTLL1, TTLL11, TTLL2, TTLL7, TTLL9, TTPA, TUT4, TXK, UACA, UBAP1, UBASH3A, UBE2L6, UBXN11, UCK2, UNC93B1, UPK3B, USP2, USP25, UTS2R, UVRAG, VCAN, VEGFA, VEGFC, VGLL2, VILL, VMO1, VPS54, VWA3B, VWC2, WASF3, WDFY2, WDR90, WFDC2, WNT7A, WSCD1, WSCD2, WTIP, XDH, ZAP70, ZBBX, ZBTB37, ZBTB8A, ZC3HAV1, ZDHHC15, ZDHHC4, ZMAT4, ZNF395, ZNF503, ZNF516, ZNFX1, ZP1, ZP2

Column: 41598_2017_11304_MOESM4_ESM.xls-7dpi-Unnamed_10
Caption: Dataset 3
Genes (917): ABHD12, ABTB2, ACE2, ACKR4, ACMSD, ACO1, ACOD1, ACOX2, ACP3, ACSBG1, ADAP2, ADARB2, ADD2, ADGRD1, ADGRG3, ADHFE1, ADIPOQ, ADM, ADRA1D, ADRA2A, ADTRP, AEN, AGPAT3, AGR3, AGTR2, AICDA, AIFM2, AKAP6, ALKAL2, AMER2, AMH, AMIGO2, AMY2A, ANGPTL7, ANKDD1B, ANKFN1, ANKRD13B, ANKRD9, ANKS1B, ANO4, ANO6, ANO9, AOAH, APBB1IP, APOH, AQP12A, AQP3, ARFGEF3, ARHGAP10, ARHGAP20, ARHGAP22, ARHGAP36, ARHGAP40, ARHGAP8, ARHGEF10L, ARHGEF37, ARL11, ARL6, ARRDC2, ARSG, ARSI, ARSJ, ART1, ASAP2, ASB9, ASCL2, ATP6V0D2, ATP6V1C2, ATP6V1G3, ATPSCKMT, B3GNT7, B3GNT9, B4GALNT3, B9D1, BAAT, BACH2, BAG3, BANK1, BBOX1, BCL11A, BCL2L14, BCL2L15, BFSP1, BICDL1, BLVRA, BMF, BRINP2, BRSK2, BST1, BTBD19, BTF3, C10orf71, C1QB, C1QL1, C1S, C1orf116, C20orf96, C3orf52, C6, C6orf58, CA12, CA13, CA2, CABP7, CACNA1D, CACNA1E, CACNA1I, CACNG3, CADM3, CALB1, CALR3, CAMK1G, CAPN14, CAPN6, CARD10, CARMIL2, CARMIL3, CASP10, CBLN4, CCDC30, CCDC69, CCKBR, CCL4, CCN1, CCR2, CCR4, CCR6, CCR7, CD2, CD200R1, CD226, CD28, CD4, CD5, CD72, CD79B, CD99L2, CDCP1, CDH13, CDH17, CDH18, CDH5, CDK15, CDKL1, CDKL2, CDKN1A, CDKN2B, CDO1, CDR2, CDS1, CEP170B, CERS6, CFAP100, CFAP20DC, CFAP263, CFAP418, CFAP44, CFAP45, CFAP91, CGRRF1, CHADL, CHRM4, CHRNA3, CHRNA9, CIDEA, CIITA, CISH, CLCN1, CLCN4, CLDN2, CLEC17A, CLIC5, CLMN, CLRN3, CMPK2, CNDP2, CNST, CNTF, CNTN1, CNTN3, CNTNAP1, COL22A1, COL28A1, COL4A5, COLGALT2, CPA1, CPA6, CPE, CPED1, CPM, CPN2, CPNE7, CPNE9, CPS1, CRACD, CRACDL, CREB3L1, CRHR2, CRLF1, CSF3, CSF3R, CSGALNACT1, CSPG5, CSRNP3, CSRP2, CSTA, CTLA4, CTRC, CTSB, CTSD, CTSV, CUBN, CXCR4, CXCR5, CYFIP2, CYP26A1, CYP26B1, CYP27A1, CYTL1, DACT2, DCSTAMP, DDC, DDO, DHRS9, DHTKD1, DIPK1C, DLG2, DLL4, DMBT1, DMTN, DNAAF6, DNAH10, DNAH9, DNAI2, DNAI3, DNAJA4, DNASE1L3, DNMT3B, DNTT, DOK3, DONSON, DPCD, DPP6, DPP7, DPYSL4, DPYSL5, DRAM1, DRC1, DRC3, DRC8, DRC9, DRD4, DSE, DTX1, DUSP15, DUSP4, EBF1, EDA2R, EDARADD, EFHC2, EFR3B, EGR1, ELAPOR2, ELFN1, ELFN2, EN1, ENKUR, ENPP3, ENPP6, EPB41L4B, EPB42, EPCAM, EPCIP, ERC2, ESM1, ETNPPL, ETV4, EVI2A, F13A1, F3, F5, FABP3, FABP4, FABP5, FAM131A, FAM13C, FAM161A, FAM20C, FAM47E-STBD1, FAM78B, FAT2, FAT3, FBLN1, FBLN2, FERMT1, FGF18, FGG, FHIP1A, FHL5, FIBIN, FLT3, FOS, FOXC2, FOXI3, FOXN4, FOXO6, FRMD1, FRMD4B, FRMD5, FRMD7, FRMPD2, FST, FYB2, GABRQ, GABRR2, GBE1, GCH1, GCNT7, GDNF, GDPD2, GFI1B, GHRH, GJA8, GLA, GLT1D1, GLT8D2, GMPR, GNE, GNG4, GP1BB, GP5, GP9, GPC3, GPC5, GPNMB, GPR132, GPR15, GPR157, GPR160, GPR18, GPR19, GPR63, GPR68, GPRIN2, GRAP, GREB1, GRHL3, GRIK1, GRIN2A, GRM7, GRP, GRTP1, GSDMA, GSG1L2, GSTA3, GSTO1, GTSF1, GUCY2C, GZMA, H1-0, HABP4, HAGH, HAS2, HBE1, HBG2, HCN4, HDAC9, HDC, HEBP1, HEBP2, HEMGN, HEXA, HEY1, HHLA2, HLA-DMA, HLX, HMOX1, HNF1A, HNMT, HNRNPK, HOMER3, HORMAD1, HPGD, HPGDS, HPX, HSF2BP, HSPA4, HTR1F, HTR2A, HTR2B, HTR7, HTRA1, HVCN1, IFI27L2, IFNB1, IFNG, IGF1, IGF2BP1, IGSF21, IL12B, IL1R1, IL20RA, IL22RA1, IL4I1, IL6, IMPA1, INSYN2A, IRF1, IRF6, ITGA2B, ITGB1BP2, ITGB3, JAK3, JAML, JCHAIN, KANK1, KCNA1, KCND2, KCNE2, KCNE3, KCNH4, KCNH6, KCNH7, KCNJ6, KCNK2, KCNK3, KEL, KIAA0408, KIAA1217, KIAA1755, KIF9, KIT, KLF13, KLF5, KLF9, KLHL23, KLHL38, KLHL4, KLRG1, KLRG2, KMO, KPNA7, KRT19, KRT8, LAMA2, LAMA3, LAMB3, LAMC3, LAMP1, LAMP3, LAT2, LECT2, LGALS1, LGALS2, LGALS3, LGMN, LHX6, LIMD2, LIPA, LIPI, LIX1, LMBR1L, LMF1, LMLN, LNP1, LOXL4, LPAR1, LPAR5, LRATD1, LRFN2, LRG1, LRRC15, LRRC18, LRRC31, LRRC34, LRRC38, LRRC75B, LRRIQ4, LRRN4, LRRTM1, LRRTM4, LSAMP, LSMEM1, LY6E, LY86, LYG2, LZTS1, MAFG, MAL, MAMDC2, MAPK10, MASP2, MAT1A, MATN1, MATN2, MATN3, MBL2, MBOAT1, MC5R, MDFI, MDGA1, MEAK7, MEF2C, MEP1B, MERTK, MEST, MFSD11, MFSD2B, MGAT4D, MICAL1, MICAL2, MISP, MME, MMP10, MMP13, MMP7, MMRN1, MOCS1, MSANTD3, MSMB, MST1, MSTN, MT4, MTHFD1L, MUC5B, MXD1, MYBPC3, MYCT1, MYO16, MYO1H, MYO9A, MYOM1, MYRIP, MZB1, NAALAD2, NALCN, NARF, NCALD, NEFM, NELL1, NEURL2, NEUROD6, NFKBID, NGF, NHLRC3, NIM1K, NINJ2, NIT2, NKAIN3, NKAIN4, NLGN4X, NME1, NME5, NMU, NOD1, NOXRED1, NPC2, NPFFR1, NR0B2, NREP, NRG1, NT5E, NTRK3, NTSR1, NWD2, OBSCN, OCSTAMP, OIT3, OLFML1, OMG, OPRD1, OPRL1, OSGIN1, OTUD1, OVOL2, P2RX5, P2RY12, P2RY13, P2RY14, P2RY4, P4HA3, PACRGL, PADI2, PAG1, PARVB, PATJ, PAX2, PAX3, PCDH18, PCOLCE2, PCP4, PCSK1, PDC, PDCD4, PDE1A, PDE4D, PDGFC, PDK4, PDPN, PEAK3, PERM1, PERP, PEX11A, PEX5L, PGAP4, PHACTR3, PHETA1, PIGR, PKDREJ, PLA1A, PLA2G1B, PLA2G4A, PLA2R1, PLAU, PLB1, PLCH1, PLCXD1, PLD3, PLD4, PLEK2, PLEKHO1, PLEKHS1, PLIN5, PLS1, PLVAP, PNLDC1, POPDC2, PPARA, PPAT, PPFIA2, PPL, PPP1R14C, PPP1R36, PPP1R3C, PRDM16, PRELP, PRF1, PRKAG3, PRKAR2B, PRL, PROKR2, PRPS2, PRSS23, PRTG, PTAFR, PTBP3, PTPN20, PTPN3, PTPN5, PTPN7, PTPRO, PTPRZ1, PTX3, RAB11FIP4, RAB20, RAB32, RADIL, RAG2, RALGPS1, RALY, RASAL1, RASAL3, RASGRF2, RASGRP1, RASGRP3, RASL11B, RAX2, RBM24, RBM47, RBP7, REG4, REN, RETREG1, RFESD, RGCC, RGL1, RGMB, RGS4, RHAG, RHCG, RHD, RHO, RHOBTB1, RIMS1, RIMS2, RIPOR2, RIPPLY2, RMDN2, RNF138, RNF144B, RNF152, ROMO1, RPH3A, RPS23, RPS6, RRAD, RSPH4A, RUBCN, RUNDC3A, RXFP1, S1PR4, SACK1C, SACK1H, SALL1, SARM1, SAT1, SAXO1, SAXO2, SCARB1, SCEL, SCG2, SCG5, SCIN, SCN1A, SCN4A, SCNN1D, SCRN1, SCUBE3, SDSL, SEC16B, SELE, SELENBP1, SEMA3B, SEMA3C, SEMA6B, SEMA6C, SERINC4, SERPINB10, SERPINB12, SERPINB2, SERPINB5, SERPING1, SESN1, SESTD1, SGIP1, SH3BP2, SHC4, SHH, SHTN1, SIPA1L2, SIX1, SLAMF1, SLC11A1, SLC16A13, SLC16A3, SLC16A4, SLC18A2, SLC1A1, SLC1A2, SLC22A15, SLC22A16, SLC22A3, SLC23A1, SLC24A2, SLC24A4, SLC25A29, SLC25A37, SLC28A3, SLC30A10, SLC38A3, SLC38A7, SLC39A8, SLC45A4, SLC4A1, SLC4A11, SLC4A5, SLC66A1, SLC6A14, SLC7A9, SLC8B1, SLIT2, SMIM5, SMOC2, SMOX, SMPDL3A, SNAP25, SNAP91, SNX22, SOX6, SPAG4, SPHKAP, SPINK7, SPNS2, SPOCK2, SPP1, SPSB4, SPTB, SQSTM1, SRPX2, SSBP2, ST3GAL4, ST6GAL2, ST8SIA2, ST8SIA5, STAMBPL1, STAP1, STAT4, STC1, STC2, STING1, STK17A, STK31, STK38, STK38L, STRA8, STRIP2, STX7, SUCNR1, SULT1B1, SUPT3H, SUSD1, SUSD3, SUSD4, SYN2, SYNDIG1L, SYNGR3, SYNM, SYT16, SYT2, SYT8, TACR2, TAF4B, TAP1, TASL, TBXT, TCIRG1, TECRL, TENT5C, TENT5D, TERT, TFAP2C, TFCP2L1, TFEC, TGFA, TGIF2, TGM2, THEMIS2, THSD1, THY1, TIFA, TIMD4, TLR7, TM4SF1, TM4SF19, TMCC3, TMEM106C, TMEM120B, TMEM123, TMEM132D, TMEM132E, TMEM154, TMEM171, TMEM177, TMEM178A, TMEM82, TMPRSS2, TNFRSF11B, TNFRSF13B, TNFRSF13C, TNIP3, TNNC1, TNNI3K, TP63, TP73, TPD52, TPH1, TPPP, TPPP3, TPRN, TRAF3IP3, TRHDE, TRIB1, TRIM14, TRIM55, TRIM63, TRPC3, TRPM2, TRPM3, TSKU, TSPAN1, TSPAN32, TSPAN8, TSPO2, TTC39A, TTLL9, TTPA, TUBB1, TUSC1, TUSC3, TXK, TXLNB, TXNDC16, UBXN11, UNC5D, USH1C, VDAC1, VEGFD, VIL1, VIP, VIPR1, VIPR2, VOPP1, VSTM5, VTI1B, WASF3, WDFY2, WDFY4, WNK2, WNT16, XDH, XKR7, ZC2HC1C, ZFAND2A, ZFHX4, ZFPM1, ZP2, ZPBP

Column: 41598_2017_11304_MOESM4_ESM.xls-14dpi-Unnamed_10
Caption: Dataset 3
Genes (1795): A4GALT, AASDHPPT, ABCA1, ABCA12, ABCA4, ABCA7, ABCB11, ABCC3, ABCD2, ABCG1, ABCG2, ABHD12, ABHD2, ABHD8, ABLIM1, ABTB2, ABTB3, ACAP3, ACER2, ACKR2, ACKR4, ACKR5, ACO1, ACOD1, ACOT8, ACOX2, ACRBP, ACSBG2, ACSL1, ACSL4, ACTN2, ACVR2B, ADAM12, ADAM8, ADAMTS1, ADAMTS17, ADAMTS2, ADAMTSL1, ADAMTSL2, ADAP1, ADAP2, ADARB2, ADAT1, ADAT2, ADCY3, ADCY8, ADGRB3, ADGRD1, ADGRG2, ADGRL4, ADGRV1, ADIPOQ, ADM, ADRA1D, ADSS2, AEBP2, AFF1, AFF4, AFMID, AGO3, AGPAT3, AGR3, AGTR2, AICDA, AK1, AK9, AKAIN1, AKAP13, AKAP6, ALAS1, ALDH1A3, ALKBH4, ALOX5, ALPK1, ALPK3, ALS2CL, AMIGO2, AMIGO3, AMN, AMN1, AMT, AMY2A, ANG, ANGPTL4, ANGPTL7, ANKFN1, ANKIB1, ANKRD1, ANKRD10, ANKRD2, ANKRD29, ANKRD31, ANKRD33B, ANKRD34C, ANKS1B, ANO2, ANO3, ANXA1, ANXA13, AOC1, AP1M2, AP3B1, AP3S2, APOLD1, AQP12A, ARAP2, AREL1, ARHGAP10, ARHGAP12, ARHGAP32, ARHGEF26, ARHGEF38, ARID3B, ARID5A, ARID5B, ARL11, ARL4A, ARL4C, ARMC2, ARPP21, ARRDC2, ARRDC3, ARSB, ARSK, ART1, ASAP2, ASB12, ASB9, ASCL2, ASPA, ASS1, ASTE1, ASTN1, ASXL3, ATF3, ATG7, ATP13A2, ATP1B4, ATP2B1, ATP2B2, ATP6V0D2, ATP6V1A, ATP6V1C2, ATP6V1E1, ATP6V1G3, ATP6V1H, ATP8A1, ATP8B1, ATP8B3, ATXN3, AUTS2, AXDND1, B3GALT1, B3GALT2, B3GAT1, B3GAT2, B3GNT2, B3GNT3, B3GNT4, BAAT, BACH1, BAG3, BAHCC1, BAIAP2L1, BATF3, BCL11A, BCL2L14, BCL2L15, BDKRB1, BEST3, BFSP1, BHLHE40, BIRC2, BIRC7, BLK, BLNK, BLVRA, BMF, BMP2K, BMP5, BMP6, BNC1, BOC, BOK, BPNT1, BRAF, BRD3, BRINP1, BSPRY, BTF3, C11orf16, C15orf62, C17orf58, C19orf44, C1QA, C1QB, C1S, C1orf116, C1orf53, C1orf74, C3AR1, C3orf52, C4BPA, C4orf33, C5, C6orf163, C9orf152, CA6, CACNA1E, CACNA1G, CACNA1H, CACNB2, CACNG2, CADM2, CALB2, CALHM5, CAMKK1, CAP2, CAPN3, CAPSL, CARHSP1, CARMIL2, CASKIN1, CASR, CBL, CBLB, CBLN4, CBX2, CBY2, CCDC112, CCDC122, CCDC125, CCDC134, CCDC15, CCDC152, CCDC181, CCDC40, CCDC69, CCKBR, CCL20, CCL4, CCN1, CCN2, CCN4, CCNO, CCR10, CCR2, CCR5, CCR7, CD109, CD14, CD164, CD180, CD200R1, CD274, CD28, CD320, CD40LG, CD44, CD72, CD79B, CD80, CD86, CD8B, CDC123, CDC20B, CDC42EP3, CDC42EP4, CDCP2, CDH10, CDH8, CDHR2, CDHR3, CDHR4, CDKL2, CDKN1A, CDKN2B, CDR2, CDS1, CDS2, CEBPB, CEMIP2, CENATAC, CERT1, CETP, CFAP119, CFAP161, CFAP44, CFAP52, CFAP54, CHAC1, CHADL, CHCHD10, CHDH, CHIA, CHRNA3, CHRNA7, CHRNB4, CHST1, CHST13, CHST8, CHURC1, CIDEA, CIITA, CISH, CITED2, CKB, CLBA1, CLCN5, CLCN7, CLDN1, CLDN11, CLDN20, CLEC17A, CLIP4, CLK1, CLK3, CLRN3, CLXN, CMKLR2, CMPK2, CMTM4, CMTM6, CMTR1, CNDP1, CNGA2, CNNM1, CNTN3, CNTNAP1, CNTNAP5, COL10A1, COL17A1, COL20A1, COL22A1, COL23A1, COL25A1, COL28A1, COL4A4, COLEC11, COLQ, COMP, CORIN, CORO2B, COX17, CPA6, CPE, CPEB2, CPM, CPN2, CPPED1, CPQ, CPS1, CPSF4L, CPZ, CRACD, CRACR2B, CREB3, CREB5, CREM, CRHR2, CRLF2, CRTC1, CRY2, CRYAB, CRYGN, CSDC2, CSF1R, CSF3, CSGALNACT1, CSPG4, CSRP2, CSTA, CTLA4, CTSB, CTSD, CTSS, CTSV, CUBN, CUL4A, CX3CR1, CXCL8, CYFIP1, CYFIP2, CYP11A1, CYP24A1, CYP26B1, CYP27C1, CYP2R1, CYP7A1, CYRIA, DAPK2, DAW1, DCBLD1, DCP2, DCPH1, DCSTAMP, DDAH1, DDX17, DDX4, DENND3, DENND4A, DENND4C, DERL3, DGKB, DGKH, DGLUCY, DHRS9, DHX32, DHX58, DIO1, DIPK1B, DIPK2B, DIRAS2, DLEC1, DLG2, DMBT1, DMC1, DMGDH, DMXL2, DNAAF4, DNAH10, DNAJC13, DNAJC30, DNAJC6, DNALI1, DNASE2, DNLZ, DNTT, DOCK11, DOCK3, DOCK4, DOK3, DOK6, DPP7, DPYD, DRAM1, DRC1, DRC10, DRC3, DRD4, DSCAM, DSG2, DSP, DTHD1, DTNA, DTX1, DUSP1, DUSP15, DUSP16, DUSP23, DUSP26, DUSP8, DYDC1, DYNLL1, E2F3, EAF1, EBF1, EBF3, EBP, ECI2, EDA2R, EDEM2, EDN1, EEF1D, EEPD1, EFCAB11, EFCAB12, EFHC1, EFR3B, EGR1, EHD4, ELAVL4, ELFN1, ELFN2, ELL2, ELMOD1, ELN, EMILIN2, EMP1, ENDOV, ENPP3, ENPP6, ENTPD1, ENTPD3, EPB42, EPG5, EPGN, EPHA1, EPHA4, EPS15L1, EPS8, EPSTI1, ERC2, ERICH3, ESS2, ETFBKMT, ETS2, ETV4, ETV6, ETV7, EXPH5, EXT1, EYA1, F13A1, F2, F2RL1, F5, F7, FABP3, FABP5, FAH, FAIM, FAM107A, FAM110D, FAM124A, FAM131B, FAM161A, FAM167B, FAM171B, FAM184B, FAM187B, FAM221A, FAM43A, FAM47E-STBD1, FAM78A, FAM81A, FAM91A1, FAP, FASLG, FAT2, FAXC, FAXDC2, FBLN1, FBP1, FBXL22, FBXO40, FCGBP, FCHO2, FCRL2, FCSK, FEM1C, FERMT1, FGB, FGD4, FGF12, FGF13, FGF18, FGFBP2, FGFR4, FGG, FIBIN, FLNB, FLRT2, FLRT3, FLT3, FLVCR2, FMNL2, FNDC1, FNDC7, FNIP1, FOS, FOSL2, FOXC2, FOXL2, FOXN1, FOXN2, FOXN4, FOXO3, FREM2, FRMD1, FRMD4A, FRMD5, FRMPD1, FRMPD2, FRS2, FRYL, FTH1, FYB2, FYN, FZD8, G6PC2, GAB3, GABBR2, GABRA5, GADD45B, GAK, GAL3ST1, GALC, GALNT13, GALNT15, GALNT17, GAN, GAS2L2, GAS6, GATM, GCH1, GCLC, GCM1, GCNT1, GCNT4, GCNT7, GDNF, GFAP, GFI1B, GHR, GHRH, GJA3, GJA4, GJA5, GLI2, GLIPR1, GLIS1, GLRA3, GLRX, GLT1D1, GLT8D2, GLTP, GMFB, GNA12, GNA13, GNAI1, GNAZ, GNB4, GNG4, GPAT2, GPC3, GPD2, GPER1, GPLD1, GPR160, GPR18, GPR183, GPR34, GPR37, GPR39, GPR50, GPR61, GPR63, GPR83, GPRIN2, GPT2, GRAP, GRB10, GREB1L, GRID2, GRIK1, GRIN2A, GRIN2B, GRIN2C, GRIN3A, GRIN3B, GRIP1, GRK5, GRK7, GRM4, GRM8, GRTP1, GRXCR2, GSDMA, GSTA3, GSTO1, GTSF1, GUCY2C, GZMA, HARBI1, HBE1, HBEGF, HCK, HCN2, HDAC9, HDC, HDDC3, HEBP1, HEBP2, HECW1, HENMT1, HEPACAM2, HHLA2, HIF1A, HIP1R, HIVEP1, HK2, HK3, HKDC1, HMOX1, HNF1A, HOMER1, HOXA1, HOXB2, HOXB4, HOXB5, HOXC9, HPDL, HPGD, HPGDS, HSD17B10, HSP90B1, HSPA4, HSPA8, HSPB3, HSPB7, HTR1B, HTR2A, HTR7, HTRA1, HTRA3, HVCN1, HYAL3, HYCC2, IFI27L2, IFIH1, IFNAR1, IFNAR2, IFNB1, IFNG, IFNGR1, IFT27, IGF2, IGFBP4, IGSF1, IGSF21, IKZF2, IL10, IL12B, IL13RA1, IL13RA2, IL17F, IL18, IL1R1, IL1R2, IL1RAP, IL1RAPL2, IL22, IL2RA, IL33R, IL4I1, IL4R, IL6, ILDR1, INPPL1, INSIG1, INSRR, INSYN2B, IPMK, IPPK, IQSEC1, IRAK1BP1, ISLR2, ITGA11, ITGAV, ITGB8, JAG2, JAML, JCHAIN, JDP2, JHY, JMJD4, JMY, KATNAL1, KBTBD3, KBTBD8, KCNA1, KCNA2, KCNE3, KCNH4, KCNH6, KCNIP1, KCNJ15, KCNJ2, KCNJ5, KCNJ6, KCNJ8, KCNK15, KCNK3, KCNMB4, KCNN3, KCNQ2, KCNQ3, KCNRG, KCNS1, KCTD1, KCTD14, KCTD21, KCTD7, KDM7A, KIAA0408, KIAA1143, KIAA1958, KIF13A, KIF1A, KIF21A, KIF6, KIT, KLF11, KLF15, KLF5, KLF6, KLF7, KLF9, KLHDC7A, KLHL18, KLHL25, KLHL32, KLHL38, KLHL6, KLRG1, KLRG2, KMO, KNDC1, KNG1, KREMEN1, KRT14, KRT19, KRT20, LAG3, LAMA3, LAMB2, LAMC2, LAMC3, LAMP1, LATS1, LCAT, LCT, LDHD, LECT2, LEFTY2, LEKR1, LGALS1, LGALS2, LGALS3, LGMN, LGR5, LHFPL2, LIFR, LIMD2, LIN54, LIPA, LIPG, LIPI, LITAF, LMOD3, LNPEP, LOXL2, LOXL4, LPAR2, LPAR4, LPCAT2, LPL, LPP, LPXN, LRATD1, LRFN2, LRFN5, LRG1, LRP11, LRP2, LRP5, LRRC32, LRRC34, LRRC39, LRRC42, LRRC75A, LRRC8A, LRRN4, LRTM2, LSM1, LSM10, LSM5, LSS, LUC7L3, LVRN, LY6E, LY75, LY86, LYG2, LYN, LYPD6B, MAEL, MAFF, MAL2, MAML2, MAMLD1, MANF, MAP3K5, MAP3K7CL, MAPK11, MAPK13, MAPT, MATN1, MATN3, MC5R, MCC, MCEE, MCF2L, MCF2L2, MCOLN3, MDFI, ME3, MEAK7, MECOM, MEF2C, MEGF10, MEI1, MEIOB, MERTK, METAP1D, METRN, METRNL, METTL24, MFAP3L, MFSD2A, MFSD2B, MFSD8, MGAT4C, MGAT5, MGST1, MGST2, MIB1, MICAL3, MICALL1, MIDEAS, MILR1, MINDY3, MINDY4, MISO1, MITF, MLKL, MLLT11, MLXIP, MMP10, MMP13, MMP23B, MMP28, MMP7, MMP9, MMRN1, MMRN2, MOCOS, MOCS1, MOV10, MOXD1, MPEG1, MPP1, MPZL1, MPZL2, MPZL3, MRPS10, MS4A15, MSANTD3, MSC, MSMB, MST1, MST1R, MTMR11, MTSS1, MTURN, MUC5B, MXD1, MXI1, MXRA5, MYBL1, MYBPH, MYCL, MYH14, MYLK3, MYO19, MYO1E, MYO1H, MYO3A, MYO3B, MYO5C, MYO9A, MYOD1, MYOF, MYOM3, MYOZ3, MZB1, NACAD, NACC2, NALF2, NAMPT, NARF, NCF2, NCOA3, NDEL1, NDP, NEFH, NEFM, NEK2, NEK3, NES, NET1, NEU2, NEURL2, NEUROD6, NFAM1, NFE2L2, NFIL3, NFKBID, NFYA, NHERF4, NHLH1, NHLRC3, NIM1K, NINJ2, NIT2, NKD1, NKIRAS2, NLGN1, NLGN3, NLGN4X, NLRC3, NME1, NMI, NMRK1, NMU, NOD1, NOM1, NOX4, NOXO1, NOXRED1, NPC2, NPL, NPPB, NPRL3, NPTX1, NPTX2, NR4A2, NR4A3, NRAP, NREP, NRN1, NRP2, NRROS, NSUN6, NT5C1A, NT5E, NTF3, NTN1, NTN3, NTRK3, NTSR1, NUAK1, NUDT12, NUP210L, NUS1, NXPH2, NYX, OBI1, OBSCN, OCM, OCSTAMP, OGFR, OGT, OLFML1, OMG, OPN3, OPRD1, OPRM1, OSBP2, OSBPL10, OSBPL1A, OSBPL3, OSBPL7, OSBPL9, OSGIN1, OSMR, OTOG, OTUD7A, OTULIN, OTULINL, OTX1, OVCH2, OXSR1, P2RX5, P2RY11, P2RY12, P2RY13, P2RY14, P2RY4, PABIR1, PACSIN2, PADI1, PADI3, PAK3, PAK5, PALMD, PANX3, PAQR5, PARD6A, PARP12, PARP9, PARVB, PAX3, PCDH10, PCDH8, PCDH9, PCGF2, PCOLCE2, PCSK6, PCTP, PCYT2, PDE1B, PDE6B, PDE6G, PDE7B, PDGFC, PDK4, PDLIM3, PDPN, PDXK, PDXP, PDZD2, PELI1, PEPD, PERM1, PEX6, PFKFB4, PGR, PHACTR1, PHYHD1, PHYKPL, PI16, PID1, PIGR, PIGZ, PIM3, PIP4P2, PITPNA, PIWIL2, PKD2L1, PKDCC, PKNOX2, PKP1, PLA2G15, PLA2G2E, PLA2G4A, PLA2R1, PLAC8, PLB1, PLCH1, PLCXD1, PLD3, PLEK2, PLEKHA6, PLEKHB1, PLEKHO1, PLEKHS1, PLIN2, PLIN5, PLK3, PLPP7, PLS1, PLXNA1, PM20D2, PMVK, PNLDC1, PNPLA2, PNPLA4, POLR3G, POP5, POPDC2, POU2AF3, POU2F3, POU4F3, PPARA, PPARD, PPARGC1A, PPFIA2, PPFIA4, PPIL1, PPL, PPM1H, PPP1R17, PPP1R26, PPP1R3C, PPP1R3D, PPP1R9A, PRELID3A, PRF1, PRKAR2A, PRKAR2B, PRKCE, PRKCH, PRKG2, PRMT2IP, PROKR2, PRPS2, PRR5, PRRG3, PRRX1, PSMG3, PSTPIP2, PTAFR, PTBP2, PTBP3, PTGER4, PTGFRN, PTGR2, PTGR3, PTPN2, PTPN20, PTPN7, PTPRN, PTPRO, PTPRR, PTX3, PWWP2B, PXDNL, PYROXD2, PYURF, QPCT, RAB11FIP1, RAB11FIP4, RAB1A, RAB20, RAB25, RAB26, RAB30, RAB31, RAB32, RAB33A, RAB38, RAB42, RAB6B, RAB7B, RAB8B, RACK1, RAD9B, RAG2, RALY, RAMP3, RAP2A, RAPGEF2, RAPGEF3, RAPSN, RASAL1, RASD1, RASGEF1A, RASGEF1C, RASGRF1, RASGRP1, RASL12, RASSF6, RASSF9, RAX2, RBM14, RBM33, RBM47, RBM5, RBP3, RBP4, RBPJL, RBPMS, RCBTB1, RCC1, RCCD1, RD3L, RDH8, REC114, REDIC1, REG4, RELL2, REM1, RFESD, RGCC, RGMA, RGN, RGS1, RGS10, RGS13, RGS18, RGS20, RGS5, RGS6, RGS9BP, RHBDF2, RHCG, RHO, RHOBTB1, RHOU, RIMBP2, RIMKLB, RIMS1, RIOK3, RIPOR3, RLIM, RNASET2, RND2, RNF122, RNF152, RNF157, RNF170, RNF19A, RNF19B, RNF213, RNF217, RNF24, RNFT2, RNLS, ROPN1L, RORC, RP2, RPL10L, RPL15, RPL35A, RPL37A, RPL4, RPLP0, RPLP1, RPLP2, RPS11, RPS12, RPS15, RPS15A, RPS20, RPS21, RPS26, RPS28, RPS29, RPS6KA2, RPS6KA3, RRAGD, RRBP1, RRM2B, RRN3, RSAD2, RSPH14, RSPO1, RUNX1T1, RUNX2, RXFP1, RYR3, S100A11, S100A13, S100A16, S100A4, S1PR4, SAG, SALL1, SAMD11, SAMD12, SAMD13, SARAF, SASH1, SASH3, SATB1, SAXO2, SAYSD1, SCAMP1, SCARB1, SCD, SCEL, SCG2, SCG5, SCN1A, SCN5A, SCNN1A, SCNN1B, SCNN1D, SCRN3, SDC4, SDCBP2, SDHD, SDR42E2, SEC31B, SELE, SEMA3B, SEMA3E, SEMA6B, SEMA6C, SENP7, SERINC2, SERINC4, SERPINB2, SERPINH1, SESN3, SESTD1, SETDB2, SFN, SFT2D2, SGK1, SGK3, SH2B2, SH2D4A, SH3BGRL2, SH3BP1, SH3GLB2, SH3PXD2B, SH3RF3, SH3TC2, SHC4, SHISA3, SHTN1, SIAH2, SIAH3, SIGLEC1, SIK1, SIM2, SIPA1L2, SKIL, SLA, SLC11A1, SLC15A1, SLC16A6, SLC17A8, SLC17A9, SLC1A1, SLC1A3, SLC1A6, SLC22A16, SLC22A3, SLC23A1, SLC24A1, SLC25A30, SLC25A37, SLC25A38, SLC26A4, SLC26A7, SLC26A8, SLC27A5, SLC2A3, SLC2A5, SLC2A6, SLC2A9, SLC30A1, SLC30A9, SLC35B4, SLC35D1, SLC35F1, SLC35F5, SLC35F6, SLC35G1, SLC35G2, SLC35H1, SLC36A4, SLC37A1, SLC38A6, SLC38A7, SLC38A9, SLC39A10, SLC39A14, SLC39A8, SLC40A1, SLC43A2, SLC45A3, SLC45A4, SLC46A2, SLC47A1, SLC4A1, SLC4A5, SLC4A7, SLC52A3, SLC66A1, SLC6A14, SLC6A17, SLC6A2, SLC6A4, SLC6A6, SLC7A11, SLC8A1, SLC8B1, SLCO5A1, SLITRK3, SLITRK4, SLITRK5, SMAD3, SMARCD3, SMC1B, SMCR8, SMOC2, SMPDL3A, SMYD3, SNAI1, SNED1, SNN, SNRNP25, SNTB1, SNTB2, SNX10, SNX18, SNX2, SNX22, SNX24, SNX33, SOCS1, SOCS3, SORCS1, SORCS3, SOWAHA, SOX10, SOX13, SPAG16, SPARCL1, SPATA18, SPECC1L, SPEF1, SPHK1, SPHKAP, SPI1, SPIC, SPIDR, SPINK2, SPINK7, SPIRE2, SPMIP3, SPNS3, SPOCK2, SPON1, SPON2, SPP1, SPRED1, SPRY3, SPSB1, SPTB, SPTBN5, SQSTM1, SRCIN1, SRD5A2, SSH2, SSX2IP, ST18, ST6GAL2, ST6GALNAC2, ST6GALNAC4, ST6GALNAC5, ST8SIA2, STAB1, STAM2, STARD8, STAT1, STEAP2, STK10, STK17A, STON2, STOX1, STRIP2, STX11, STX12, STX7, STXBP4, STXBP5L, STXBP6, SUCNR1, SUSD1, SUSD3, SUSD4, SUSD6, SV2B, SYN2, SYNJ2, SYPL1, SYT16, SYT4, SYT8, SYTL3, TACR2, TACSTD2, TAFA4, TAGLN3, TARDBP, TAS1R1, TASL, TBC1D25, TBC1D4, TBC1D8, TBX6, TBXAS1, TCAIM, TCEA3, TCERG1L, TCF15, TCF21, TCF4, TDRD7, TDRKH, TEAD3, TECPR1, TECRL, TELO2, TENM1, TENT2, TENT5C, TESK2, TET2, TFEC, TFPI2, TG, TGM2, TGM4, THBS2, THEMIS, THEMIS2, THNSL2, THRSP, THSD4, TIFA, TIMELESS, TIMP4, TLCD4, TLCD5, TLL2, TLR5, TLR7, TM4SF19, TM6SF1, TMC1, TMCC2, TMEFF2, TMEM106C, TMEM116, TMEM121, TMEM123, TMEM132A, TMEM132E, TMEM138, TMEM164, TMEM167B, TMEM17, TMEM171, TMEM178B, TMEM181, TMEM200B, TMEM216, TMEM237, TMEM35B, TMEM41B, TMEM52, TMEM60, TMEM82, TMEM86A, TMOD3, TMPRSS13, TMPRSS2, TMPRSS3, TMPRSS6, TNFAIP2, TNFAIP3, TNFRSF11A, TNFRSF11B, TNFRSF13B, TNFRSF13C, TNFRSF1A, TNFRSF1B, TNFRSF4, TNFRSF8, TNFSF11, TNFSF13B, TNFSF8, TNIP2, TNIP3, TNMD, TNN, TNNI2, TNNT3, TNS4, TOB2, TP63, TPBGL, TPCN2, TPD52L1, TPPP, TRA2A, TRAF3, TRAF3IP3, TRAF4, TRANK1, TRAT1, TRH, TRIB1, TRIM13, TRIM14, TRIM25, TRIM66, TRIO, TRMT10A, TRMT9B, TRNAU1AP, TRPC3, TRPM3, TRPM6, TSEN54, TSHB, TSHZ1, TSPAN14, TSPAN15, TSPAN18, TSPO2, TSSK3, TTC14, TTC28, TTC32, TTC34, TTC6, TTC9, TTLL1, TTPA, TTYH2, TUBB2A, TUBB2B, TUBB6, TUBD1, TUSC1, TXN, TXNDC16, TXNDC5, TXNRD1, TYMS, TYW2, UBAP1, UBAP1L, UBE2W, UBTD1, UBTD2, UBXN2A, ULK2, UNC5D, UNC79, UPP1, URM1, USH1C, USP24, USP45, UTS2, UTS2R, VAMP1, VAV2, VCAN, VCPKMT, VDAC1, VEPH1, VGLL3, VIPR1, VIPR2, VOPP1, VPREB3, VPS18, VPS37D, VSIG1, VSIG4, VSTM5, VWC2, VWCE, WASF1, WDFY2, WDFY4, WDR31, WDR37, WDR6, WDR7, WNK2, WNT2B, WNT5A, WRNIP1, WSCD1, WWP1, XBP1, XDH, XKR9, XYLT1, ZBED1, ZBTB14, ZBTB16, ZBTB21, ZBTB25, ZBTB35, ZBTB41, ZBTB8A, ZC3H12A, ZC3H12C, ZC3HAV1, ZDHHC18, ZDHHC2, ZDHHC20, ZFAND2A, ZFAND2B, ZFAND5, ZFAND6, ZFP91, ZFYVE21, ZMYM3, ZMYND10, ZNF185, ZNF207, ZNF385B, ZNF469, ZNF654, ZNF710, ZNF821, ZNFX1, ZP1, ZP3, ZP4, ZPLD1, ZRANB2
